Gene lists read by software from the paper's tables and supplementary files (Rummagene). Names were converted to human gene symbols, whatever the organism studied; row order is not kept.

Genes (665): AAAS AADAT ABCC9 ABHD17A ABL1 ACTL6A ACTR6 ADCY9 ADGRA3 ADM ADNP2 AEBP1 AK7 ALDOC AMD1 AMER1 ANGPT1 ANKRD46 ANP32B ANP32E ANTXR1 ANXA6 AOPEP APBB1 APEX1 APEX2 APOC1 APOH AQP3 ARF4 ARHGAP40 ARHGEF12 ARHGEF17 ARMC10 ARPP19 ASAP3 ASPH ASPNAT ATAD1 ATP23 ATPAF1 BAG1 BAMBI BCAT1 BCCIP BCL7A BEND5 BGN BMP1 BMP5 BMP7 BRIX1 BRPF1 BUB1B C1QBP CACHD1 CALD1 CALHM4 CALU CAMTA1 CARHSP1 CASK CBARP CBFA2T2 CBX1 CBX3 CBX5 CCDC102A CCDC138 CCDC59 CCDC62 CCDC80 CCDC82 CCNB2 CCNJ CDC20 CDC7 CDCA8 CDH11 CDH6 CDK2AP1 CDYL CENPV CEP20 CEP290 CFAP53 CGREF1 CHCHD10 CHCHD4 CHSY1 CIAO2B CISH CKAP4 CLCF1 CLEC11A CLIC4 CLNS1A CNN3 CNRIP1 CNTF COL3A1 COL5A2 COLGALT1 COLGALT2 COPZ1 COQ10B CORO2B COX18 CPSF4 CPSF6 CPZ CRABP2 CREB3L2 CRISPLD2 CRLF1 CROCC CSE1L CSRNP2 CSRP1 CSTF3 CTBP1 CTF1 CTHRC1 CTNNA1 CTNNB1 CTPS1 CTTN CWF19L1 CYB5R2 DACH1 DBN1 DCAF10 DDR2 DDX18 DDX39A DEK DENND2B DHFR DHPS DIS3 DISP1 DNAH1 DNAJC9 DNAL4 DNM1 DNMT3B DOCK1 DONSON DPY30 DUS3L DUS4L DUSP23 DUT DVL2 DZIP1 DZIP1L E2F8 ECI1 EEF1B2 EFEMP2 EFNA5 ELAVL1 ELMOD2 ELOF1 EMID1 EMILIN1 EMILIN2 ENY2 EPB41 EPHA3 EPHA4 ERF ERH ERI1 ETNPPL EVA1A EXOSC1 EXOSC4 EXOSC8 EXTL2 EXTL3 FAH FAM107B FAM171A1 FAM89A FASTKD1 FAT1 FAT4 FAXC FBL FBLIM1 FBLN1 FBLN7 FEN1 FERMT2 FGF10 FKBP10 FKBP14 FKBP7 FLNA FLRT3 FN1 FNBP1L FRRS1L FSBP FXYD6 FZD7 GAMT GEMIN7 GFRA1 GGPS1 GINS2 GLI3 GLRX3 GLT8D2 GNL2 GOLIM4 GPAM GPM6B GPX7 GPX8 GRPEL2 GSTZ1 GTF2A2 HAS2 HAUS2 HCFC2 HDAC2 HGD HLTF HMG20B HMGB3 HNRNPAB HNRNPK HNRNPL HNRNPLL HP1BP3 HSD17B7 HSPG2 HUNK HYAL4 IFT20 IGSF3 IGSF9 IKBIP IL17RD ILF2 IMMP1L INHBB IQCB1 IRAG1 ISM2 IYD JPT2 KANK2 KCNE5 KCP KCTD1 KDELR2 KDM5B KIAA1143 KIF26A KNL1 KRT18 KYAT3 L3HYPDH LAMA1 LAMB1 LARS1 LDHB LEF1 LHFPL2 LHX2 LONP1 LSM1 LSM3 LSM5 LSM6 LTBP1 LTBP3 LZIC MAD2L1BP MAK16 MALSU1 MAMLD1 MANSC4 MAP4K4 MAPK6 MARCHF3 MATR3 MBD3 MCM4 MCM6 MCM7 MED21 MED24 MED28 MELK METAP1 METRNL METTL1 METTL9 MEX3A MEX3B MFAP2 MGAT4B MGP MIA MIDN MLLT1 MMP11 MMP2 MOSPD1 MPV17 MRC2 MRGBP MSANTD4 MSH2 MSL1 MTAP MTFP1 MTHFD1 MTHFD1L MTREX MUS81 MXRA5 MYBL2 MYCL MYCN MYL9 MYO10 MYO1B NAA40 NAV2 NBL1 NCAM1 NCBP1 NCBP2 NCOA5 NELFCD NEO1 NFATC4 NFYC NGDN NGF NHP2 NID2 NIF3L1 NIFK NIP7 NKAIN1 NLN NME4 NOL10 NOL11 NOL9 NOLC1 NOP16 NOP58 NPM1 NRSN1 NSG1 NSUN2 NSUN4 NT5DC1 NUDCD1 NUDT1 NUDT5 NUP107 NUP133 NUP37 NUP43 NUP88 NUTF2 NXNL2 OGN OLFML3 OPTC ORC6 P3H1 P4HA1 PALLD PAQR4 PCBD1 PCNA PCNP PCYOX1 PDE4B PDGFA PDGFC PDGFD PDLIM7 PFN2 PHB2 PHF10 PHF21B PHF5A PHF6 PHLDA1 PHLDB1 PHPT1 PHYKPL PIH1D1 PIK3R3 PIP4P2 PLCG1 PLPP7 PMEL PMS2 POGLUT3 POLB POLD1 POLD2 POLE3 POLR2D POLR2J POLR2K POP5 PORCN POSTN PPA1 PPP1R13L PPP1R26 PRDM9 PRDX4 PRICKLE2 PRIM1 PRMT1 PRMT5 PROS1 PRPF39 PRRG1 PRRT3 PRRX1 PRTFDC1 PRUNE2 PSIP1 PSMC3IP PSME3 PTCD3 PTCH1 PTCH2 PTK7 PTPRG PTPRK PTPRS PTTG1 PTX3 PUS7 PXDN R3HCC1 RAB34 RAD51 RAE1 RAI14 RAN RANBP1 RAP2A RARG RBM12B RBM45 RBM4B RBP1 RCC1 RCC2 RCN1 REX1BD RFC2 RFC3 RFC4 RFC5 RFTN2 RIDA RIOX2 RLBP1 RND3 RNF11 RNF125 RNF168 ROBO1 ROPN1L RPA2 RPF2 RPH3AL RPP30 RPP40 RRP9 RSL1D1 RSPO2 RTCB RTN1 RTRAF RUVBL2 RYK S1PR3 SAE1 SALL1 SALL4 SART3 SCOC SCRN1 SCUBE2 SCUBE3 SDK2 SEH1L SELENOH SELENON SERPINH1 SESN3 SF3B4 SF3B5 SFRP1 SGCE SGCG SH3BP5 SHROOM4 SIAH1 SKIC8 SLBP SLC12A4 SLC16A1 SLC16A5 SLC25A18 SLC38A2 SLC38A3 SLC43A1 SLC7A1 SLC7A6 SLITRK6 SMARCA5 SMARCC1 SMARCD3 SMIM3 SNCAIP SNRNP40 SNRPB2 SNRPD1 SNRPD3 SNRPF SNRPG SNTA1 SNU13 SNX7 SOX13 SPATS2L SPEN SPMAP2 SPRY1 SPRY2 SRGAP1 SRM SRRD SRSF1 SRSF10 SRSF12 SRSF2 SRSF3 SRSF6 SS18 SSB ST3GAL1 ST3GAL2 STAM STMN1 STN1 SUGP2 SUMO2 SUPT4H1 SUV39H1 SYDE2 TAF13 TAF15 TAF4B TAF9B TARBP2 TBX5 TCF3 TCF4 TCP1 TCTN1 TENM4 TEX264 TFAP4 TFDP2 TGIF1 THBS2 THG1L THOC1 THOP1 THUMPD3 TIMM8A TIMP3 TIPRL TLCD3A TLL1 TMEFF2 TMEM120B TMEM132A TMEM138 TMEM169 TMEM177 TMEM201 TMEM263 TMEM70 TMEM92 TMPO TMTC2 TOMM7 TPST1 TRA2B TRAPPC6B TRIL TRIM69 TRMT112 TRNT1 TSC22D1 TSEN2 TSNAX TSPAN6 TSPAN7 TTC28 TTF2 TUBG1 TXNDC5 TXNRD2 U2AF1L4 UBE2C UBE2I UBE2S UBE2T UCK2 UHRF1 UMPS UNC5B UNC5C UPRT UTP15 UTP6 UTRN VBP1 VRK1 WDR19 WDR36 WDR75 WDR77 WEE1 WNT5A WNT5B XPOT YEATS2 YEATS4 YIF1A YWHAE ZBTB33 ZBTB34 ZMYM2 ZMYM3 ZMYND19 ZNF281 ZNF326 ZNF423 ZNF518B ZNF532 ZSWIM9 ZWILCH
Column: 41467_2022_28755_MOESM13_ESM.csv--gene
Caption: genes for each cell of the early blastema (Fig. 8a and Supplementary Data 9, **10**)  Supplementary data 10

Genes (2446): AADAC AAGAB AAR2 AATF ABCA1 ABCB9 ABCC3 ABCE1 ABCF1 ABCF3 ABHD10 ABHD17B ABI3BP ABTB3 ACAD9 ACADL ACADM ACAT2 ACBD3 ACER2 ACKR3 ACLY ACO1 ACOT9 ACSL1 ACSL4 ACTA2 ACTG1 ACTN4 ACTR3 ACVR1 ACVRL1 ADAM8 ADAM9 ADAMTS1 ADAMTS14 ADAMTS17 ADAMTS3 ADAMTS4 ADAMTSL3 ADAR ADARB1 ADCY6 ADGRL2 ADNP ADPGK ADPRH ADPRS AEBP1 AGA AGPAT3 AGPS AHCTF1 AHNAK AHR AIFM1 AIMP1 AIMP2 AJAP1 AK3 AK6 AKAP13 AKAP8L AKAP9 AKIRIN1 AKIRIN2 AKR1E2 AKT1 AKT1S1 ALDH18A1 ALDH1A2 ALDH1L2 ALDH2 ALDH3A2 ALDH4A1 ALDH6A1 ALDH9A1 ALDOA ALDOB ALDOC ALG2 ALKAL1 ALX4 AMMECR1 AMOT ANAPC15 ANGPT1 ANGPTL1 ANGPTL2 ANGPTL4 ANK2 ANKRD37 ANKS6 ANO5 ANP32B ANP32E ANTXR1 ANXA1 ANXA11 ANXA2 AOPEP AP1M1 AP1S1 AP2B1 AP2M1 AP3B1 APCDD1 APCDD1L APEX1 APLF APLP1 APLP2 APMAP APOC1 APOE APOH AQR ARCN1 AREL1 ARF4 ARFGAP1 ARFGAP2 ARFIP1 ARHGAP28 ARHGAP42 ARHGAP5 ARHGEF10L ARHGEF25 ARID1A ARID1B ARID2 ARL1 ARL3 ARL4D ARL5A ARL6IP1 ARMC10 ARMC6 ARNT2 ARPC1B ARPC2 ARPC4 ARPP19 ARRDC3 ARSI ASAP3 ASB6 ASB7 ASCC1 ASCC3 ASH1L ASPH ASS1 ATAD2 ATF1 ATF5 ATF7IP2 ATG12 ATG13 ATG14 ATG16L1 ATG3 ATL3 ATP13A1 ATP1A1 ATP1B1 ATP23 ATP2A2 ATP2B1 ATP2B4 ATP2C1 ATP5F1A ATP5F1B ATP5F1C ATP5F1D ATP5F1E ATP5ME ATP5MF ATP5MG ATP5PB ATP5PD ATP5PF ATP5PO ATP6AP2 ATP6V0A1 ATP6V0B ATP6V0C ATP6V1B2 ATP6V1E1 ATP6V1F ATP6V1G3 ATP6V1H ATP9A ATRX ATXN2L AURKB AUTS2 AVIL AXIN2 AZIN1 B2M B3GALNT2 B3GNT5 B4GALT5 BAG1 BAMBI BARD1 BASP1 BAZ1A BBIP1 BCAS2 BCAT1 BCKDHB BCL11A BCL2L11 BCL2L13 BCL9L BCLAF3 BDH2 BDKRB2 BDNF BEND3 BET1 BGN BHMT BID BIN1 BIRC5 BIRC6 BLM BLOC1S1 BLOC1S5 BLVRA BMP1 BMP2 BMP5 BMP7 BMS1 BNC2 BOC BOD1L1 BOLA1 BORCS8 BPNT2 BRD2 BRD3 BRD3OS BRD7 BRI3BP BRIX1 BRPF1 BSG BTBD1 BTBD7 BTF3 BTF3L4 BTG2 BUD23 BUD31 BZW1 C1GALT1C1 CAAP1 CACFD1 CALCOCO2 CALCRL CALD1 CALHM4 CALR CALU CAMKK1 CAMTA1 CAND1 CANT1 CANX CAPG CAPN1 CAPN2 CAPNS1 CAPRIN1 CAPZA2 CAPZB CARHSP1 CARS1 CAST CASTOR2 CAT CAV1 CAV2 CAVIN1 CAVIN2 CBFB CBR4 CBX3 CCDC137 CCDC15 CCDC32 CCDC43 CCDC6 CCDC69 CCDC71L CCDC80 CCN1 CCN2 CCN4 CCNC CCND1 CCND2 CCNL2 CCSER2 CCT4 CCT5 CCT6A CCT8 CD109 CD151 CD164 CD248 CD2BP2 CD302 CD40 CD63 CD9 CD99L2 CDC20 CDC25B CDC37 CDC37L1 CDC42BPB CDC42EP3 CDC42SE1 CDC50A CDC7 CDC73 CDCA5 CDCA7 CDCA8 CDH11 CDH6 CDK12 CDK2AP1 CDK2AP2 CDK5 CDKAL1 CDKN1B CDKN2AIP CDO1 CDON CDS1 CDS2 CEBPD CEBPG CEBPZ CELF2 CENPF CENPV CENPW CEP164 CEP170 CEP20 CEP44 CERCAM CERT1 CFDP1 CFL2 CGA CGREF1 CHCHD1 CHCHD2 CHCHD3 CHCHD4 CHD4 CHD5 CHD7 CHIC2 CHMP2B CHMP5 CHPF CHPF2 CHRDL1 CHST2 CHSY1 CHSY3 CHURC1 CIAO1 CIAPIN1 CILP2 CIRBP CIRSR CISH CITED1 CIZ1 CKAP4 CKB CLCA2 CLDN20 CLEC11A CLN8 CLNS1A CLPP CLTA CLTC CLU CMAS CMC2 CNDP2 CNIH1 CNN2 CNN3 CNPY2 CNPY3 COG3 COL11A1 COL11A2 COL13A1 COL18A1 COL1A1 COL1A2 COL24A1 COL2A1 COL3A1 COL4A2 COL5A2 COL5A3 COL6A1 COL6A2 COL6A3 COL6A6 COL9A2 COLEC12 COLGALT2 COMMD6 COMMD8 COPA COPB1 COPB2 COPG1 COPS4 COPS5 COPS7A COPS8 COPZ1 CORIN CORO1B CORO2B COX4I2 COX5A COX6A1 COX6C COX7B COXFA4 CPE CPEB4 CPM CPNE2 CPPED1 CPSF3 CPT1A CPTP CPVL CPXM1 CPZ CRABP2 CRELD2 CRIM1 CRIP1 CRISPLD2 CRK CRKL CRLF1 CRLF3 CRLS1 CRTAP CRYGN CS CSDE1 CSNK1A1 CSNK1G3 CSNK2A1 CSNK2A2 CSNK2B CSRP2 CTBP1 CTBS CTDSP1 CTDSP2 CTDSPL2 CTHRC1 CTNNA1 CTNNBIP1 CTNNBL1 CTR9 CTSC CTSL CUL1 CUL3 CWC15 CWC25 CWF19L2 CXCL14 CXXC1 CYBA CYFIP1 CYP7B1 CZIB DAB2 DACH1 DACH2 DACT1 DAD1 DAP DAPL1 DARS1 DAZAP2 DBI DBN1 DBR1 DCAF17 DCN DCPH1 DCPS DCTN2 DCTN6 DCUN1D5 DDB1 DDR2 DDT DDX17 DDX27 DDX28 DDX31 DDX39A DDX3X DDX42 DDX49 DDX5 DDX51 DEGS1 DEK DENND2A DENND2B DENND5B DENND6A DERL1 DHCR7 DHRS13 DHRS4 DHRS7B DIO3 DIPK2A DIRAS2 DKC1 DKK1 DKK2 DKK3 DLAT DLGAP4 DLGAP5 DLL1 DLX3 DLX5 DNAJA1 DNAJA2 DNAJC13 DNAJC17 DNAJC2 DNAJC21 DNAJC25 DNAJC30 DNAJC5 DNAJC8 DNAJC9 DNM1L DOCK7 DOHH DOLK DPH5 DPH6 DPM1 DPM2 DPM3 DPP6 DPT DPY19L4 DPY30 DRC8 DRG1 DRG2 DST DTWD1 DTX3 DUS3L DUS4L DUSP1 DUSP19 DUT DVL2 DYNC1H1 DYNC2LI1 DYNLL2 DYNLRB1 DYNLT1 DYRK2 DZIP1 EAF2 EAPP EBAG9 EBF2 EBF3 EBP ECE1 ECHS1 ECM1 EDC3 EDEM1 EDF1 EDNRA EEF1A1 EEF1AKMT3 EEF1B2 EEF1D EEF2KMT EFEMP2 EFHD2 EFNA1 EFNA4 EFNA5 EFNB1 EFNB2 EGFL6 EGLN1 EHD1 EHD2 EIF1 EIF2A EIF2AK2 EIF2AK3 EIF2S1 EIF2S3 EIF3B EIF3F EIF3G EIF3H EIF3K EIF3L EIF3M EIF4A1 EIF4A2 EIF4EBP2 EIF4EBP3 EIF4ENIF1 EIF4G1 EIF4G2 EIF5 EIF5B ELAVL1 ELL2 ELL3 ELMOD2 ELOA ELOB ELOC ELOF1 ELOVL1 ELOVL5 EMC4 EMC7 EMC8 EMID1 EMILIN1 EMILIN2 EML1 EMP3 ENO2 ENOX1 ENTPD2 EPB41L1 EPB41L3 EPHA2 EPHA4 EPHB2 EPHX1 EPPK1 ERBB2 ERC1 ERF ERH ERO1A ESF1 ETF1 ETFA ETFB ETS1 ETS2 EVA1A EXOC2 EXOC5 EXOSC10 EXOSC4 EXOSC6 EXOSC8 EXT2 EXTL2 EZR F10 F13A1 F13B FAAH2 FAF2 FAH FAM114A1 FAM120A FAM168A FAM20A FAM3C FAM50A FAM76B FAN1 FAT3 FAU FBLIM1 FBLN2 FBLN5 FBLN7 FBN1 FBN2 FBP1 FBXO11 FBXO22 FBXO38 FBXO46 FCF1 FDFT1 FDX2 FEM1B FEN1 FERMT2 FGD6 FGF10 FGF17 FGF2 FGF3 FGF7 FGF8 FGFR1 FGFRL1 FHIT FHL1 FHL2 FHL3 FHOD3 FIBP FIGN FILIP1L FIP1L1 FIS1 FKBP10 FKBP11 FKBP14 FKBP1A FKBP1B FKBP3 FKBP4 FKBP7 FKBP9 FLI1 FLII FLNA FLRT2 FLRT3 FN1 FNBP1L FNDC11 FOSL2 FOXC1 FOXK2 FOXN3 FOXO1 FOXP1 FPGS FRG1 FSCN1 FTH1 FUBP1 FUCA1 FURIN FUT8 FXN FYTTD1 FZD2 FZR1 G3BP2 GABARAP GADD45GIP1 GALNT10 GALNT2 GALNT4 GALNT5 GANAB GAR1 GAS2 GAS6 GASK1A GATAD2A GATAD2B GATC GBF1 GCA GCAT GCLM GDAP1 GDE1 GDF5 GDI1 GEMIN2 GEMIN6 GET1 GET3 GFOD2 GFPT1 GFPT2 GFRA1 GGCX GHITM GINM1 GJA1 GLB1 GLCE GLE1 GLG1 GLI3 GLIS3 GLOD4 GLRX5 GLUD1 GLUL GMNN GNAI2 GNB1 GNB2 GNB4 GNB5 GNG5 GNL3L GNPDA1 GOLGA1 GOLGA4 GOLGB1 GOLIM4 GOLPH3 GOLT1B GOPC GORASP1 GORASP2 GPA33 GPATCH3 GPC4 GPI GPN2 GPS1 GPT2 GPX1 GPX4 GPX7 GRB10 GREM1 GREM2 GRPEL1 GRPEL2 GSK3B GSN GSPT1 GSR GSTM1 GSTP1 GSTZ1 GTF2A2 GTF2E1 GTF2F1 GTF3C6 GTPBP10 GUCY1B1 GULP1 GUSB GYG1 H1-10 H1-3 HABP4 HACD1 HAND2 HAPLN3 HAS2 HAT1 HAX1 HBEGF HBG1 HBG2 HBZ HDAC2 HDAC7 HDDC2 HDDC3 HDGFL3 HEATR5A HECTD1 HELLS HERC1 HERC2 HES1 HEXB HGD HHIP HIC2 HIF1A HIGD2A HINT1 HIRIP3 HIVEP3 HK2 HLCS HM13 HMG20B HMGB3 HMGCS1 HMGXB4 HNRNPA1 HNRNPA3 HNRNPAB HNRNPD HNRNPDL HNRNPH1 HNRNPH3 HNRNPK HNRNPL HNRNPUL1 HOOK3 HOXA11 HOXA13 HOXC12 HOXD10 HOXD13 HPRT1 HS2ST1 HSD11B1 HSD17B10 HSD17B12 HSD17B4 HSD17B8 HSDL2 HSP90AB1 HSP90B1 HSPA12B HSPA4 HSPA5 HSPA9 HSPD1 HSPG2 HTATIP2 HTR3B HYAL4 HYKK HYLS1 HYOU1 HYPK IARS1 ID4 IDH1 IER3IP1 IER5L IFI35 IFRD1 IFT20 IFT22 IFT25 IFTAP IGBP1 IGF2 IGF2BP2 IGFBP2 IGFBP3 IGHMBP2 IGSF10 IGSF3 IK IKBIP IKBKB IL11 IL17RD IL17REL IL4R IL6ST ILF2 ILK IMP3 IMPA1 IMPDH2 INCENP ING1 INHBA INHBB INKA1 INO80 INPPL1 INSRR INTS2 IP6K1 IQGAP1 IQSEC1 IRF2 IRS1 ISCA1 ISCA2 ISCU ISM1 ITGA11 ITGA5 ITGA8 ITGB1 ITGB1BP1 ITGB3 ITGBL1 ITM2A ITM2B ITPA IVNS1ABP IYD JAM2 JAM3 JCAD JMJD6 JTB JUN JUNB JUND KALRN KANK2 KARS1 KAZALD1 KBTBD2 KCNK6 KCTD12 KCTD15 KDELR2 KDELR3 KDM2A KDM3A KDM5C KHDRBS1 KHSRP KIAA0825 KIAA1143 KIAA1191 KIAA1217 KIAA2013 KIDINS220 KIF11 KIF21B KIF26A KIF5B KIFBP KIRREL1 KLF3 KLHDC2 KLHL28 KMT2A KNL1 KPNA6 KPNB1 KRI1 KRR1 KTI12 L3HYPDH LAGE3 LAMA1 LAMB1 LAMB4 LAMC3 LAMP3 LAMTOR1 LAMTOR5 LAP3 LAS1L LASP1 LATS2 LAYN LCOR LDB1 LDHA LDHB LDLR LDLRAD4 LEF1 LEP LETM1 LFNG LGALS3 LGMN LHFPL6 LHX2 LHX9 LIG3 LIMA1 LIN37 LIN7C LITAF LMAN1 LMCD1 LMF2 LMNA LMNB1 LMNB2 LMO1 LMO3 LMX1B LOX LOXL1 LOXL3 LPCAT2 LPGAT1 LPIN2 LPIN3 LPL LRAT LRBA LRIF1 LRIG2 LRIG3 LRP1 LRP6 LRRC14 LRRC32 LRRC4 LRRC47 LRRN1 LRRN4CL LSM1 LSM3 LSM5 LSM6 LSM7 LSM8 LSP1 LTBP1 LTBP3 LTV1 LYAR LYG2 LYPLAL1 LYRM4 LZIC MAB21L2 MACF1 MAF1 MAFB MAFG MAGI3 MAIP1 MAK16 MALSU1 MAMDC2 MAN2A1 MAN2B1 MANBAL MANF MAP1B MAP1LC3A MAP1LC3B MAP1S MAP2K2 MAP2K3 MAP4K2 MAP4K4 MAP7D1 MAPK11 MAPK6 MAPRE2 MARCKS MAS1 MAT2B MATN2 MBLAC1 MBNL1 MBNL2 MBOAT7 MCFD2 MCM2 MCM6 MCM7 MCTS1 MCUB MDC1 MDFIC MDM2 ME2 ME3 MEA1 MECR MED1 MED11 MED16 MED17 MED21 MED25 MED28 MED30 MED6 MEIS1 MEIS2 MEMO1 MEOX1 MEPCE METAP2 METRNL METTL1 METTL18 METTL25B METTL26 METTL6 MFAP2 MGP MGRN1 MGST1 MGST3 MIA MIA3 MID1 MIMS2 MIS12 MLEC MLF2 MLST8 MMP13 MMP14 MMP19 MMP2 MMS19 MMUT MNAT1 MNS1 MOCS2 MON2 MOSPD1 MPP1 MRC2 MRGBP MRTFB MSH2 MSL1 MSN MST1 MSX1 MSX2 MT-CO1 MT-ND1 MT-ND5 MTCH2 MTDH MTFR1L MTG2 MTHFD2 MTHFS MTIF3 MTUS2 MVB12A MVP MXRA5 MXRA7 MYADM MYCBP2 MYCN MYD88 MYDGF MYEF2 MYH10 MYH9 MYL6 MYO1C MYO1E MYOF MYPOP MYSM1 N4BP2 NAA10 NAA40 NAA50 NABP1 NACA NAGA NAGK NAMPT NAP1L4 NARF NATD1 NAV1 NAV2 NAXE NBR1 NCAM1 NCBP2 NCK1 NCKAP5L NCLN NCOA4 NCOA7 NCOR1 NDFIP1 NDNF NDRG3 NDST1 NDUFA10 NDUFA8 NDUFAB1 NDUFAF2 NDUFAF4 NDUFB1 NDUFB10 NDUFB2 NDUFB7 NDUFB8 NDUFS7 NDUFS8 NDUFV3 NECAP2 NECTIN1 NECTIN2 NELFA NEMF NES NET1 NEU1 NEURL1B NEXN NF2 NFATC1 NFIA NFIC NFIL3 NFKB2 NGF NGLY1 NHP2 NID2 NIF3L1 NINL NIP7 NIPA2 NIPAL3 NIPBL NIT2 NKAIN1 NKD1 NLE1 NMD3 NME4 NME7 NOC3L NOL11 NOL6 NOP10 NOP14 NOP16 NOP53 NOP56 NOP58 NOSIP NOX4 NPC1 NPC2 NPHP1 NPM1 NR2F2 NRAS NRBP2 NRDC NRP1 NRP2 NSA2 NSD1 NSUN2 NT5C3B NT5DC3 NTHL1 NTN1 NUBP2 NUCB2 NUCKS1 NUCLEOLIN NUDCD1 NUDT1 NUDT12 NUDT15 NUDT2 NUDT3 NUDT5 NUDT8 NUDT9 NUP133 NUP43 NUP58 NUP98 NUSAP1 NUTF2 NXF1 NXT2 OAZ1 OAZ2 OCRL ODC1 OGN OGT OLA1 OLFML2B OLFML3 OPA1 OPA3 OPTC ORMDL1 ORMDL2 OSBPL9 OSCP1 OSER1 OSTM1 OTOS OTUD6B OTULIN OXNAD1 OXSR1 P3H1 P4HA1 P4HA2 P4HB PA2G4 PABPC1 PACRGL PAF1 PAK1 PALLD PALM2AKAP2 PALS1 PAM16 PAMR1 PAPOLG PAPSS1 PAPSS2 PARD6G PARK7 PARP1 PARVA PATL1 PAWR PBX2 PCBD1 PCBD2 PCBP2 PCDH18 PCDH7 PCF11 PCLAF PCNA PCNP PCOLCE2 PCSK6 PCSK9 PDAP1 PDCD2 PDCD5 PDCD6 PDCD6IP PDF PDGFA PDGFC PDGFRA PDGFRB PDGFRL PDHA1 PDHB PDIA3 PDIA4 PDIA6 PDLIM1 PDLIM7 PDSS1 PDZD11 PDZRN3 PEF1 PERP PET100 PEX19 PEX26 PFDN1 PFDN4 PFDN6 PFKFB3 PFKP PFN2 PGAM5 PGD PGGHG PGLS PGRMC1 PHACTR2 PHB1 PHB2 PHF19 PHF3 PHF5A PHF6 PHIP PHLDA1 PHLDA2 PHLDB2 PHPT1 PHRF1 PHYH PI4KB PICALM PID1 PIEZO1 PIEZO2 PIGW PIK3C2A PIK3C3 PIK3R2 PIM1 PIN1 PIP4K2B PKD1 PKD2 PKDCC PKIA PKM PKP4 PLAA PLAT PLBD2 PLCD1 PLCL2 PLD2 PLEC PLEKHG2 PLGRKT PLIN2 PLOD1 PLOD2 PLP2 PLPP1 PLPP2 PLPP3 PLPP5 PLPPR5 PLS3 PLXNA3 PLXNB2 PLXND1 PMF1 PNISR PNO1 PNRC1 POC1B POC5 POFUT1 POGLUT3 POLA2 POLD3 POLDIP2 POLDIP3 POLE3 POLI POLR1H POLR2B POLR2C POLR2E POLR2H POLR3GL POM121 POP4 POP5 POP7 POSTN PPA1 PPARD PPAT PPFIA1 PPFIBP1 PPIC PPID PPIL4 PPM1G PPP1CB PPP1R11 PPP1R13B PPP1R13L PPP1R15B PPP1R18 PPP1R2 PPP1R21 PPP1R8 PPP2R2A PPP2R2D PPP2R3C PPP3CC PPP4R3A PPT1 PRC1 PRDM1 PRDM2 PRDM9 PRDX1 PRDX3 PRDX4 PREB PRELID1 PRELP PREP PRICKLE1 PRIM1 PRKD2 PRKRA PRKRIP1 PRMT1 PRMT5 PRMT6 PRNP PROM1 PROS1 PRPF18 PRPF19 PRPF38B PRPF8 PRPH PRR11 PRRC1 PRRC2A PRRT3 PRRX1 PRRX2 PRSS23 PRTFDC1 PRXL2B PSAT1 PSIP1 PSMA1 PSMA2 PSMA5 PSMA6 PSMA7 PSMB1 PSMB2 PSMB4 PSMB5 PSMB6 PSMB7 PSMC2 PSMC3 PSMC4 PSMC5 PSMD10 PSMD12 PSMD13 PSMD14 PSMD2 PSMD3 PSMD6 PSMD8 PSME1 PSME2 PSME3 PSMG2 PSRC1 PTBP1 PTCD1 PTCH1 PTDSS2 PTGER4 PTGES PTGES3 PTGFRN PTGS2 PTHLH PTK7 PTP4A1 PTPA PTPDC1 PTPN1 PTPN13 PTPRD PTPRG PTPRK PTPRS PTRHD1 PTS PTTG1IP PTX3 PUM3 PUS7 PWWP2A PWWP2B PXDC1 PXDN PXYLP1 PYGM PYM1 QARS1 QKI QPCTL QSOX1 QSOX2 R3HCC1 RAB11B RAB11FIP5 RAB13 RAB14 RAB18 RAB2B RAB3GAP1 RAB5B RAB6A RAB7A RAB8A RABEP1 RABL3 RACK1 RAD1 RAD23A RAD51 RAD9A RADX RAI1 RAI14 RALA RALB RALBP1 RAMAC RAN RANBP3L RANBP9 RANGRF RAP1B RAP2C RARA RARS1 RASA2 RAVER2 RBBP4 RBBP6 RBFA RBM10 RBM38 RBM39 RBMS1 RBMS3 RBMX RBMX2 RBP1 RBX1 RCC1 RCC2 RCL1 RCN1 RCN2 RCOR1 RDH10 RDX RECQL REEP5 REPS2 RER1 REX1BD REXO2 RFC3 RFTN2 RGL2 RGMA RGS19 RGS5 RHEBL1 RHOC RHOU RIMKLB RIOX2 RMDN3 RNASEH2A RNASEH2B RND3 RNF111 RNF121 RNF125 RNF167 RNF168 RNF34 RNF4 RNF5 RNF8 RNMT ROBO1 ROMO1 ROR2 RPA1 RPE RPF2 RPH3A RPIA RPN2 RPP30 RPP38 RPRD2 RRBP1 RREB1 RRP8 RSBN1 RSF1 RSL24D1 RSPO2 RSRC2 RTCA RTCB RTF2 RTN4 RTRAF RUFY1 RUNX2 RUVBL1 RWDD4 RXRB S100A10 S1PR2 S1PR3 SACS SAE1 SALL1 SALL3 SALL4 SAMD11 SAMM50 SAP130 SAP18 SAP30 SAP30BP SAR1A SARNP SAYSD1 SCAF1 SCAMP1 SCAMP2 SCAMP3 SCAMP4 SCARB2 SCFD2 SCHIP1 SCP2 SCRG1 SCUBE2 SCUBE3 SCYL1 SDC1 SDC2 SDE2 SDF2L1 SDF4 SDHAF2 SDHAF4 SDR16C5 SEC11C SEC13 SEC14L1 SEC16A SEC23A SEC23B SEC24A SEC24D SEC31A SEC61A1 SEC61G SEC62 SEL1L SELENOH SELENOK SELENON SELENOP SEM1 SEMA5A SEMA6A SEMA6D SENP8 SEPTIN5 SEPTIN8 SEPTIN9 SERINC5 SERP1 SERPINF1 SERPING1 SERPINH1 SERTAD4 SESN1 SESN3 SET SETBP1 SETD1A SETD4 SETD7 SETDB1 SETX SF3B1 SF3B2 SF3B5 SF3B6 SFRP1 SFRP2 SFXN1 SGCB SGK1 SGTA SH3BGRL SH3D19 SH3KBP1 SH3PXD2A SH3PXD2B SHC4 SHD SHH SHISA2 SHKBP1 SHOX SIKE1 SIL1 SINHCAF SIRT5 SIRT6 SKA3 SKI SLBP SLC12A2 SLC12A4 SLC16A1 SLC16A6 SLC20A1 SLC25A18 SLC25A20 SLC25A3 SLC25A39 SLC25A46 SLC25A5 SLC25A6 SLC2A8 SLC30A5 SLC31A1 SLC35A2 SLC35A4 SLC35B2 SLC37A3 SLC38A10 SLC39A14 SLC39A7 SLC3A2 SLC44A2 SLC50A1 SLC61A1 SLC68A1 SLC7A1 SLC7A6 SLITRK6 SLTM SLU7 SLX9 SMAD2 SMAD7 SMAP2 SMARCA2 SMARCA5 SMARCB1 SMARCC1 SMC3 SMC4 SMDT1 SMIM1 SMIM14 SMIM15 SMIM26 SMOX SMYD2 SMYD5 SNAI2 SNAP29 SNCAIP SNIP1 SNRNP200 SNRNP27 SNRNP48 SNRPB2 SNRPD1 SNRPD3 SNRPF SNRPG SNUPN SNX1 SNX18 SNX2 SNX6 SNX7 SOAT1 SOCS1 SOCS3 SOD2 SOD3 SON SORD SORL1 SOST SOX13 SOX18 SOX9 SP1 SP3 SPAG7 SPARC SPATS2L SPC25 SPCS1 SPDL1 SPECC1 SPEN SPG7 SPHK2 SPON2 SPP1 SPRY1 SPRY2 SPTBN1 SPTSSA SQLE SQOR SRBD1 SRC SRD5A2 SRGAP1 SRI SRP14 SRP68 SRP72 SRP9 SRPX SRRD SRRM2 SRSF11 SRSF12 SRSF2 SRSF3 SRSF4 SRSF6 SRSF7 SS18 SS18L2 SSBP3 SSR3 SSRP1 ST3GAL6 ST8SIA2 ST8SIA4 STAG2 STAM STARD3NL STAT3 STC1 STEAP1 STEAP4 STIMATE STMN1 STMN3 STOML2 STOX2 STRAP STRBP STRN3 STT3A STX7 STXBP1 STXBP6 SUCLG1 SUCLG2 SUDS3 SUGP1 SUGP2 SULF1 SULF2 SUMF1 SUMF2 SUMO1 SUMO2 SUPT16H SUPT4H1 SUPT5H SURF4 SUSD6 SUV39H1 SVBP SVEP1 SVIL SWT1 SYDE2 SYNE2 SYNGR2 SYNPO SYS1 SYVN1 TAF15 TAF5 TAF5L TAF9B TAGLN TALDO1 TAPBP TBC1D10B TBC1D17 TBC1D22B TBC1D2B TBCA TBCB TBL1X TBL1XR1 TBPL1 TBX15 TBX18 TBX3 TBXA2R TCF25 TCF3 TCF4 TCF7L2 TCN2 TCP1 TEAD1 TEF TENM3 TENM4 TENT2 TES TET3 TEX2 TEX264 TFAM TFAP2C TFAP4 TFDP2 TFPI TGFB2 TGFBI THAP9 THBS2 THBS4 THG1L THOC3 THSD4 THUMPD1 TIAM2 TIFA TIMCC TIMM10 TIMM10B TIMM13 TIMM17A TIMM22 TIMM44 TIMM9 TIMP1 TIMP2 TIMP3 TIMP4 TIPE1 TIPRL TJAP1 TK1 TLCD4 TLE1 TLE4 TLE5 TLL1 TLN1 TM2D2 TM7SF3 TM9SF1 TM9SF3 TM9SF4 TMBIM6 TMED1 TMED4 TMED5 TMED9 TMEFF1 TMEM100 TMEM101 TMEM106B TMEM109 TMEM115 TMEM119 TMEM127 TMEM132A TMEM138 TMEM141 TMEM150A TMEM156 TMEM161A TMEM167A TMEM181 TMEM222 TMEM258 TMEM263 TMEM33 TMEM39A TMEM43 TMEM47 TMEM50B TMEM70 TMOD3 TMPO TMSB15A TMTC3 TMX1 TMX2 TMX4 TNC TNFAIP1 TNFAIP6 TNFRSF21 TNMD TNPO2 TNRC6B TOLLIP TOMM22 TOMM7 TOMM70 TOP1 TOP2A TOPORS TOX3 TP53 TP53BP2 TP53I3 TPI1 TPM1 TPST1 TPT1 TPX2 TRA2B TRABD TRAM1 TRAPPC1 TRIL TRIM69 TRIM71 TRIP11 TRMT10C TRMT11 TRMT112 TRMT1L TRMT6 TSC22D1 TSHZ1 TSHZ2 TSKU TSLIG3B TSNARE1 TSNAX TSPAN14 TSPAN3 TSPAN5 TSPAN7 TSR2 TTC13 TTC5 TTI2 TTLL12 TTYH2 TUBA1B TUBGCP2 TUBGCP4 TUBGCP5 TUBGCP6 TULP3 TUSC2 TWIST1 TWIST2 TXNDC5 TXNIP TXNL1 TXNRD3 TYMS U2AF2 U2SURP UAP1 UBA1 UBA2 UBA5 UBA52 UBE2C UBE2D2 UBE2G1 UBE2I UBE2J1 UBE2K UBE2L6 UBE2Q2 UBE2T UBE3A UBFD1 UBL4A UBQLN4 UBR4 UBXN1 UCHL3 UFC1 UFD1 UGDH UGGT1 UGP2 UHRF1 UMPS UNC119B UNC50 UNC5B UNC5C UPF3B UQCRH UROS USP14 USP42 UTP11 UTP15 UTP20 UTP23 UTP25 UTP6 UTRN UXS1 VAMP2 VAPA VASP VAT1 VCAN VDAC1 VDAC2 VGLL4 VIM VKORC1L1 VMP1 VPS13A VPS16 VPS28 VPS37A VRK1 VSTM4 VTA1 VTI1B VWC2L VWCE WAC WASHC3 WBP11 WDHD1 WDR1 WDR18 WDR20 WDR3 WDR36 WDR4 WDR74 WDR83 WIF1 WIPI2 WNT5A WWC3 WWTR1 XBP1 XPNPEP3 XPO1 XPO4 XPO5 XRCC5 XTBD1 XYLT2 YAE1 YAP1 YARS1 YBX1 YDJC YIPF3 YIPF4 YIPF5 YIPF6 YKT6 YLPM1 YPEL2 YPEL3 YWHAB YWHAE YWHAG YWHAH YWHAZ ZBTB10 ZBTB12 ZBTB34 ZBTB35 ZBTB8A ZC3H10 ZC3H11A ZC3H15 ZC3H6 ZCRB1 ZFAND6 ZFHX3 ZFHX4 ZFP36L2 ZFPL1 ZFR ZFX ZFYVE21 ZIC2 ZIC5 ZMAT5 ZMPSTE24 ZMYND19 ZMYND8 ZNF106 ZNF207 ZNF280D ZNF281 ZNF318 ZNF346 ZNF35 ZNF362 ZNF423 ZNF432 ZNF512 ZNF516 ZNF593 ZNF608 ZNF638 ZNF652 ZNF703 ZNF706 ZNF740 ZNF793 ZNHIT2 ZRANB2 ZSWIM5 ZSWIM9 ZXDC ZYX
Column: 41467_2022_28755_MOESM6_ESM.csv--gene
Caption: which appears to be positionally naïve18. Through this approach, we identified a principal component (PC**3**)  Supplementary data 3

Genes (971): AADAC AADACL4 AAMDC ABCA1 ABCA3 ABCB10 ABCB6 ABCB9 ABCC3 ABCC4 ABCC5 ABCD1 ABCG2 ABHD16A ABHD4 ABLIM1 ABR ACAA1 ACAA2 ACADVL ACOX1 ACP3 ACP5 ACP7 ACSBG2 ACSL4 ACTR3 ACVRL1 ACY3 ADA2 ADAM8 ADAM9 ADAP1 ADCY7 ADGRE5 ADIPOR2 ADPRH ADPRM AGPS AHCYL1 AK4 AKAP13 AKNA AKR1A1 ALDH3A2 ALDH5A1 ALDOA ALOX5 AMPD2 ANKDD1A ANKRD13D ANO5 ANXA1 ANXA2 AP1M1 AP3B1 AP3D1 AP4E1 AP4S1 AP5Z1 APAF1 APBB1IP APOE APP ARAP1 ARF6 ARHGAP12 ARHGAP17 ARHGAP21 ARHGAP25 ARHGAP4 ARHGAP6 ARHGDIB ARHGEF10L ARHGEF18 ARHGEF2 ARID3A ARL11 ARPC1B ARPC2 ARPC3 ARPC4 ARPC5 ARRDC2 ARRDC3 ARRDC4 ARSA ARSB ASAH1 ASXL2 ATF6 ATG3 ATP11A ATP13A2 ATP1B1 ATP2B1 ATP6AP2 ATP6V0B ATP6V0C ATP6V0D1 ATP6V0E1 ATP6V1A ATP6V1B2 ATP6V1C1 ATP6V1D ATP6V1E1 ATP6V1F ATP6V1G1 ATP6V1H AVL9 B2M B3GNT2 B3GNT4 B3GNT5 B4GALT3 B4GALT6 BACH1 BAG5 BASP1 BATF3 BCAP29 BCL2L1 BCL2L11 BCO2 BEND7 BHLHE40 BLOC1S3 BLTP2 BLVRB BORCS6 BRAP BRI3 BROX C1GALT1C1 C1QB C1QTNF2 CADM1 CALB1 CALCOCO2 CALCRL CAP1 CAPG CAPN1 CAPN15 CAPN2 CAPN7 CAT CBL CBX4 CBX6 CCDC125 CCDC69 CCDC93 CCND3 CCNG1 CD151 CD164 CD40 CD53 CD63 CD74 CD82 CDC25B CDC42SE1 CDC42SE2 CDC50A CDIPT CDK5R1 CDKN1B CEBPB CEBPD CEP128 CEP250 CEP95 CHD1L CHD3 CHFR CHKA CHMP2B CHMP7 CHPT1 CIB1 CITED2 CLCA2 CLCC1 CLCN7 CLN3 CLN5 CLN6 CLN8 CLTB CMBL CMKLR2 CMTM3 CMTM6 CNDP2 CNNM4 CNPY3 COMMD4 COMT CORO1B CPEB1 CPEB2 CPEB4 CPNE8 CPQ CREBRF CREG1 CRLF3 CRYBG3 CRYL1 CSF1R CTBS CTNS CTSB CTSC CTSL CTSS CTTNBP2NL CYBA CYFIP1 CYP4F22 CYP4V2 CYRIB CYTH1 DAGLB DAPP1 DARS2 DAZAP1 DBNL DCAKD DCXR DDIT3 DEF6 DEF8 DENND4A DENND4B DEPDC5 DERA DGKA DGKE DGKZ DGLUCY DIAPH1 DIAPH2 DMXL1 DNAJB2 DNAJB9 DNAJC13 DNASE1L1 DNASE2 DNM2 DOCK4 DPAGT1 DRAM2 DTNBP1 DTX2 DTX3 DUSP1 ECM1 EDEM1 EEF1A1 EEF2K EEIG2 EEPD1 EFCAB14 EFHD2 EFR3B EHBP1L1 EHD4 EIF2AK2 ELF4 ELMO1 ELOVL1 EML2 EML3 ENG ENO3 ENPP5 EPB41L3 EPDR1 EPN1 EPS15 ERP29 ETV6 EVL EXOC5 F13A1 FAAH2 FAM241A FAR2 FAXDC2 FBP1 FBXL5 FBXO25 FBXO32 FBXO33 FBXO4 FBXO9 FCHO2 FGD6 FIS1 FLII FLNB FNIP1 FNIP2 FSCN1 FSD1L FTH1 FUCA1 FUCA2 FUOM GABARAP GADD45G GALC GALK1 GALK2 GALM GALNT4 GALT GAS6 GAS7 GASK1B GCAT GDAP2 GFOD1 GGCT GGH GHDC GIT2 GLA GLB1 GLUL GMFG GMIP GNA13 GNAI2 GNAI3 GNB4 GNPDA1 GOLPH3L GPD1 GPI GPNMB GPR143 GPR155 GPR63 GPR84 GPX1 GRB10 GRB2 GRINA GRK6 GUSB GXYLT2 H1-3 HACD3 HACL2 HAGH HDAC11 HDAC9 HEBP1 HEPHL1 HEXB HIVEP2 HMGB2 HMOX1 HNMT HOOK3 HPS4 HPS5 HPSE HS1BP3 HSD17B12 HTATIP2 HTR3B HVCN1 HYI IFI30 IFI35 IFNAR1 IFNGR1 IKBKB IKBKG IL17RA IL27RA ILK INAFM2 INF2 INSIG1 INVS IP6K3 IQGAP1 IQGAP2 IRF2 IRF3 IRF9 ITCH ITFG1 ITGAL ITGB5 ITM2A ITM2C ITPKC ITPR3 ITPRID2 ITPRIPL2 ITSN2 JAK1 JAK3 KIAA0513 KIF13B KIF1B KLF10 KLF13 KLF6 KLHL25 LACC1 LAMP1 LAMP3 LAMTOR1 LAMTOR2 LAMTOR3 LAMTOR5 LASP1 LAT2 LAYN LBH LCORL LCP2 LDLRAP1 LECT2 LENG9 LFNG LGALS12 LGALS3BP LGMN LIMD1 LIMK1 LITAF LLGL1 LMLN LNPEP LPCAT2 LPCAT3 LPIN2 LPIN3 LRP1 LRRFIP1 LRRK1 LRRK2 LSP1 LXN LY86 LYN M6PR MAFB MAN1B1 MAN2B1 MAN2C1 MANBA MANEA MAP1LC3A MAP2K3 MAP3K8 MAP4K2 MAP7D1 MAP7D3 MAPK12 MAPK13 MARK2 MAST3 MAT2B MBNL1 MCOLN1 MDFI ME2 MEA1 MED7 MEF2A MEF2C MEGF9 MFAP3 MFSD1 MFSD11 MFSD12 MGAT5 MGST1 MICU2 MICU3 MIGA2 MIMS2 MINDY2 MINPP1 MLKL MMP19 MMP7 MOB1B MOB3A MOGAT2 MOSPD2 MPI MPP1 MROH1 MTF1 MTMR10 MTMR3 MVP MXD4 MYADM MYLIP MYO18A MYO9B NADK NAGA NAGPA NAMPT NAV3 NCEH1 NCLN NCOA7 NDEL1 NDRG1 NECAP2 NEDD4 NEU1 NFATC2 NFKB1 NFKB2 NFKBIA NFKBIZ NHLRC3 NHSL3 NINJ1 NIPA1 NISCH NKAPD1 NKIRAS2 NLRX1 NMI NOL4L NOTCH1 NPC1 NPC2 NPL NR1H3 NSF NSMAF NSUN3 NUDT12 NUDT14 NUDT18 NUGGC NUMB OGFR OPHN1 OPTN ORAI1 OSGEP OSGIN2 OSTF1 OSTM1 OXCT1 OXR1 P2RX4 PABPC4 PAFAH2 PAK3 PAM PANK3 PARD3B PARG PARP14 PARVB PAXX PCTP PDCD4 PDCD6IP PDK4 PDLIM5 PDXK PEPD PFKFB3 PFKP PFN1 PGAM1 PGAP3 PGAP6 PGD PGP PHACTR1 PHTF1 PI4KA PI4KB PIEZO1 PIK3AP1 PIK3CD PIK3R4 PIP4K2B PITPNA PITPNC1 PITPNM2 PKIA PKM PLA2G12A PLAU PLBD1 PLBD2 PLCB3 PLCL2 PLD2 PLD3 PLEKHB2 PLEKHF2 PLEKHO1 PLEKHO2 PLIN2 PLXNA4 PLXNB2 PLXNB3 PLXND1 PNPLA2 PNPLA6 PNRC2 PPDPFL PPM1F PPP1R18 PPP1R9B PPT1 PRAG1 PRCP PRKCD PRKX PRXL2B PSAP PSMF1 PTBP3 PTGER4 PTK2B PTPRE PXDC1 PXK PXN PYCARD PYGL RAB11A RAB11FIP1 RAB11FIP4 RAB14 RAB26 RAB27A RAB29 RAB32 RAB3IL1 RAB43 RAB4B RAB5C RAB6A RAB7A RAB7B RABEP1 RAC2 RALB RALBP1 RAP1B RAP2B RAPGEF6 RASA1 RASGEF1A RASGEF1B RASSF2 RASSF5 RBCK1 RCAN1 REEP6 RELN RESF1 RFTN1 RGN RGS10 RGS19 RHBDD3 RHBDF2 RHOBTB2 RHOC RHOF RHOG RILPL1 RILPL2 RIN2 RIN3 RIPK1 RIPK2 RIPK3 RNASEL RNASET2 RNF11 RNF112 RNF114 RNF13 RNF130 RNF149 RNF167 RNF170 RNF24 RNF31 RNFT1 RNPEP ROCK1 RP2 RRAGC RRAS2 RTN4 RUBCN RUBCNL RUFY1 RUNX3 SASH1 SAT1 SAYSD1 SCAMP1 SCAMP2 SCAMP3 SCARB2 SCD SCIN SCLY SCPEP1 SDC3 SDC4 SDR16C5 SDSL SEC14L2 SELENOP SEMA4C SERINC2 SERINC3 SERPINI1 SETD7 SFMBT2 SFT2D1 SGK1 SGMS1 SGPL1 SGSH SGTB SH2B2 SH2D5 SH3BGRL SH3BGRL2 SH3BGRL3 SH3GLB1 SH3KBP1 SHFL SHISA5 SHTN1 SIK1 SIPA1 SKAP2 SLC15A4 SLC16A10 SLC16A6 SLC17A5 SLC23A2 SLC29A3 SLC2A8 SLC30A1 SLC31A2 SLC35F5 SLC35F6 SLC37A2 SLC38A12 SLC38A7 SLC38A9 SLC3A2 SLC40A1 SLC43A2 SLC43A3 SLC49A3 SLC49A4 SLC4A11 SLC66A1 SLC66A2 SLC6A8 SLC7A8 SLC8B1 SMAP1 SMAP2 SMARCA2 SMARCD2 SMCR8 SMOX SMYD3 SNAP29 SNX1 SNX10 SNX15 SNX20 SNX27 SNX33 SNX5 SNX9 SOAT1 SORL1 SORT1 SPAG1 SPG11 SPHK2 SPPL2A SPRED1 SPRYD7 SPTLC1 SPTSSA SPTY2D1 SQOR SRGAP2 ST14 ST8SIA4 STAMBP STARD3NL STAT1 STAT2 STAT5B STEAP1 STEAP4 STIM1 STK17B STK40 STOM STX10 STX11 STX16 STX7 STXBP2 SULF2 SUN3 SWAP70 SYNGR1 SYNGR2 SYNJ1 SYNRG SYT11 SYT3 TAMALIN TANGO2 TAPBP TAPBPL TAX1BP1 TBC1D10B TBC1D14 TBC1D5 TBC1D9 TBC1D9B TBK1 TBXA2R TCIRG1 TCN2 TECPR1 TESC TESK1 TESK2 TFCP2L1 TFPI TG THNSL2 TIMD4 TIMP2 TKT TLCD2 TLN1 TLR3 TM7SF2 TM7SF3 TM9SF1 TMBIM1 TMEM106A TMEM106B TMEM120A TMEM179B TMEM184C TMEM205 TMEM35B TMEM37 TMEM40 TMEM42 TMEM59 TMEM63A TMEM65 TMEM86A TMF1 TMSB4X TNFAIP8 TNFRSF1A TNFRSF21 TNFSF12 TNIP1 TNIP3 TNKS2 TOLLIP TOM1 TPCN2 TPD52 TPD52L2 TPP1 TPRA1 TREX2 TSC22D3 TSGA10 TSPAN3 TTC19 TTC38 TTLL7 TTPAL TTYH3 TWF2 TXNIP UBASH3B UBL3 UCK1 UEVLD UGT2A1 ULK2 UNC119 USF2 USP20 USP25 USP46 VAC14 VAMP2 VAMP5 VAMP7 VAMP8 VASP VAT1 VIM VMAC VPS13B VPS13C VPS13D VPS29 VPS35 VPS35L VPS39 VPS4B VPS50 WASHC3 WDFY1 WDFY4 WDR1 WDR44 WDR81 WFS1 WNK1 XAF1 XKR8 YPEL3 ZBP1 ZBTB1 ZBTB38 ZC3H12B ZDHHC14 ZDHHC21 ZDHHC23 ZDHHC3 ZEB2 ZFP36L2 ZFTRAF1 ZFYVE26 ZNF385A ZNF438 ZNFX1
Column: 41467_2022_28755_MOESM12_ESM.csv--gene
Caption: downregulated genes for each cell of the early blastema (Fig. 8a and Supplementary Data **9**)  Supplementary data 9

Genes (16): HNF4A HNF4G HOXA13 HOXA9 MEIS1 MEIS2 NR2C1 NR2C2 NR2E3 NR2F1 NR2F2 RARA RARG RXRA RXRB RXRG
Column: 41467_2022_28755_MOESM7_ESM.xlsx-Sheet1-Gene_name
Caption: binding sites (MEIS1 and MEIS2) are present in the axolotl Tig1 promoter (Supplementary Data **4**)  Supplementary data 4

Paper: PMC8894484
